Paper: PMC12460236
Gene lists read by software from the paper's tables and supplementary files (Rummagene). Names were converted to human gene symbols, whatever the organism studied; row order is not kept.

Column: Table_1.docx-0-Gene
Genes (20): ACE ADD1 ADRB1 AGTR1 ALDH2 APOE C11orf65 CYP2C19 CYP2C9 CYP2D6 CYP3A5 CYP4F2 GP1BA ITGB3 KCNJ11 LTC4S MTHFR PTGS1 SLCO1B1 VKORC1
